Paper: PMC8887138
Source: Rummagene, which extracts columns of genes from supplementary tables. Genes are given as human symbols even where the study used another organism, and not in the table's order.

Column: supplementary_information_table_2.xlsx-A_CITEseq_Panel_Biolegend-Unnamed_5; supplementary_information_table_2.xlsx-A_CITEseq_Panel_Biolegend-Unnamed_6
Caption: lineages and subsets (Fig. 1b, Supplementary Information Fig. 1, Supplementary Information Tables 1 and **2**)
Genes (121): PECAM1, LAG3, KLRG1, NT5E, IL3RA, CX3CR1, GGT1, FCER1A, SIGLEC7, HLA-E, SLAMF6, KLRB1, FCGR2A, CD22, CCR6, FAS, IFNGR1, CD52, C5AR1, NCR1, TIGIT, KIR3DL1, CD69, CXCR3, SIGLEC1, MCAM, CR1, CD81, TNFRSF9, DPP4, CD47, CR2, CD24, CD8A, ITGAE, CD28, SELL, BTLA, CD86, ITGA4, GP1BB, CD3D, CD1C, HLA-A, CD101, IL4R, ICOS, SLAMF7, CD5, KIR2DL3, CXCR5, CD48, CD163, ITGAM, CD33, MS4A1, ENTPD1, CD40, CD44, B3GAT1, CD58, CD79B, TNFRSF13C, TNFRSF13B, OLR1, CD274, ANPEP, ENG, TNFRSF14, CD82, IL7R, ITGB7, KIR2DL1, CCR4, CTLA4, PVR, KLRK1, ITGA6, CD1D, CLEC4C, CD83, HLA-DRA, CLEC12A, PDCD1, CD7, FCER2, NCAM1, CD226, ITGA1, CD99, CD4, TNFRSF4, NECTIN2, FCGR1A, ICAM1, PTPRC, LILRB1, THBD, CD19, TFRC, IL2RA, FCGR3A, ITGB2, CD40LG, ITGA2B, IL2RB, LAMP1, SELP, CD14, CCR5, ITGA2, CD27, CD38, ITGB1, ADGRG1, ITGAX, CD2, KLRD1, CD36, ITGAL, CD244
